Paper: PMC12847780
Gene lists read by software from the paper's tables and supplementary files (Rummagene). Names were converted to human gene symbols, whatever the organism studied; row order is not kept.

Column: 41467_2025_67728_MOESM1_ESM.pdf-0-C1
Genes (6): C7, C2, C4A, C5, C6, C3
